Paper: PMC9492672 (part 15 of 35)
Gene lists read by software from the paper's tables and supplementary files (Rummagene). Names were converted to human gene symbols, whatever the organism studied; row order is not kept.

Column: 41467_2022_33140_MOESM5_ESM.xlsx-322320_3_data_set_6842449_rh6lh-AST_Knn_m4
Caption: segregation, we identified pathways that are differentially weighted in each microglia subtype using gene module**2**  Supplementary Data 2
Genes (713): ABCA6, ABCD4, ABHD12, ACAD9, ACBD4, ACCS, ACOX1, ACP6, ACTN2, ADA, ADAMTS16, ADAMTSL4, ADAR, ADAT1, ADCY6, ADGRL1, ADPRS, AGO1, AIFM3, ALG8, ALKBH1, AMIGO2, AMOTL2, ANAPC5, ANGEL1, ANKLE2, ANKRD13B, ANKRD24, ANKRD27, ANKRD39, ANKRD66, ANKS1A, ANO8, AP2A2, AP4S1, APH1B, ARAP1, ARFGAP3, ARHGAP24, ARHGAP27, ARHGAP39, ARHGAP4, ARHGEF15, ARHGEF19, ARHGEF40, ARMH1, ARRDC5, ASMTL, ATAD2, ATG4B, ATP6V0A2, ATP8B2, ATP9A, AVP, AXIN1, AXL, BAG4, BANF1, BCL2L1, BCL2L13, BCL7C, BEST1, BLTP2, BMP4, BSDC1, BST1, BTN2A1, C19orf44, C1QTNF7, C3, C6orf89, CAAP1, CACNG7, CADM4, CAGE1, CALCOCO2, CAPN15, CAPZB, CARD11, CARMIL3, CARS2, CASTOR1, CATSPERZ, CCAR1, CCDC157, CCDC186, CCDC24, CCDC57, CCNI2, CCS, CCT6A, CD58, CDAN1, CDC34, CDC42BPB, CENPM, CEP104, CEP164, CFAP44, CFDP1, CHD8, CHERP, CHLSN, CHRNA1, CHTOP, CIZ1, CLCN7, CLEC1A, CNNM2, CNOT10, CNPY1, COG4, COL9A1, COL9A2, COPA, COPS3, COQ5, CPT1C, CRABP1, CRAMP1, CRCP, CRK, CRKL, CRTC1, CRYZL1, CSNK1D, CSNK1G2, CTCF, CTDSP1, CTSS, CUEDC1, CUL4A, CWF19L1, CYGB, CYP11A1, DBN1, DBNDD2, DCAF1, DCAF12, DCDC2, DCT, DCTN5, DDI2, DDX21, DDX6, DENND10, DESI1, DGKD, DHDH, DHX34, DHX37, DHX58, DIP2A, DLG4, DNAH10, DNAJC11, DNM2, DRC10, DTX2, DTX3, DUSP15, DVL2, DYNC1LI2, EEFSEC, EFCAB7, EFR3B, EHD4, EHMT2, EIF2AK1, EIF3I, EIF4H, ELAVL3, EML1, ENTREP2, EPB41, EPN1, ERGIC1, ERLIN2, ERN2, EVI5L, EVL, EZH1, F11, FAM151A, FAM168B, FAM193A, FANCG, FBXL18, FBXL2, FBXO17, FBXO21, FBXO28, FBXO33, FCN3, FKBP10, FKBP9, FLACC1, FLI1, FLOT1, FLT3, FLYWCH1, FN3KRP, FNBP4, FNTA, FOXJ1, FPGT, FTSJ3, G3BP2, GABPB2, GALK1, GALNS, GBGT1, GCN1, GCNT4, GDPD2, GFPT1, GGA1, GGT7, GID4, GINS1, GIPR, GJB1, GLB1L2, GLTP, GLYR1, GM2A, GNA11, GNAI2, GNE, GPR75, GRAMD1A, GRHPR, GRIK5, GRK4, GSTK1, GTF2A1L, GTF2I, GTF3C5, GTPBP2, GUCD1, GYS1, HADHA, HDAC1, HDDC2, HERC2, HES1, HEXD, HFE, HGSNAT, HIRA, HK2, HK3, HMGXB4, HNRNPH2, HNRNPM, HNRNPUL1, HOOK2, HOXA4, HPS3, HS3ST4, HSCB, HSF1, HTT, IDE, IFFO1, IFT46, IFT52, IGHMBP2, IKBKB, IL16, IL27RA, IMPG2, ING5, INHA, INIP, INTS3, INTS6L, INTS9, INTU, IPCEF1, IPO9, IRF8, IVD, KATNIP, KCNN1, KCTD20, KDSR, KHDRBS1, KIAA1614, KIF26A, KLHDC4, KLHL1, KLHL21, KLHL22, KLHL5, KLKB1, KMT5B, L3MBTL1, LACTB, LAMP1, LARS2, LCA5L, LHFPL3, LILRB5, LIMK2, LIN9, LRRC41, LRRC75A, LRRC75B, LRRK1, LRRK2, LSM6, LTAP1, LTBR, LZTR1, MAML1, MANF, MAP2K7, MAP3K10, MAP3K11, MAPK7, MARVELD2, MAU2, MBD3, MBD6, MCCC1, MCM3AP, MDH1B, MECP2, MECR, MEF2B, MEGF8, METTL27, MFSD1, MGRN1, MICALL2, MKNK2, MLLT6, MLYCD, MMP14, MMS19, MORC4, MOV10, MR1, MRFAP1L1, MRGPRF, MROH1, MRTFA, MS4A7, MSR1, MTFMT, MTHFD1, MTOR, MTPAP, MYDGF, MYLK3, MYO1F, MZF1, NBR1, NCF2, NCKAP5L, NDOR1, NDUFAF5, NELFCD, NET1, NF2, NFRKB, NHEJ1, NHSL3, NIBAN1, NIFK, NISCH, NOC2L, NOP2, NOVA2, NPHP4, NPHS2, NPRL3, NR1H4, NRBP1, NSMCE4A, NSUN2, NT5C3B, NUCB1, NUDT5, NUP160, NUP85, NVL, OAS2, ODF2, OLIG1, ORC3, OSBP, OSGEP, P2RX4, P3H4, P4HB, PAAF1, PABPC1, PACS2, PACSIN2, PAK2, PALB2, PALD1, PAN2, PAPOLG, PAPSS2, PARP9, PBRM1, PDE6D, PDGFRA, PDIA3, PDXK, PEX7, PGS1, PHACTR4, PHAF1, PHC1, PHF12, PI4KA, PIK3CD, PISD, PITPNM1, PKN1, PKP3, PLCZ1, PLD3, PLEKHA4, PLEKHM1, PLOD1, PLTP, PML, PMM1, PMPCA, PNKP, PNPLA2, PODXL, POGZ, POLD1, POLG, POLR1A, POLR2M, POLR3B, POU6F1, PPCDC, PPIB, PPM1D, PPM1F, PPP1R12C, PPP1R37, PPP2R5B, PPP2R5C, PPT2, PRELID2, PRKACA, PRKRA, PRMT2, PROSER3, PRPF40B, PRSS23, PSMC3IP, PTGES3, PTPA, PTPMT1, PTPRC, PUS7L, PYGB, RAB11FIP3, RAB1A, RAB32, RAB36, RAB7A, RABEP2, RABL6, RAD51D, RAD9B, RASSF5, RBBP5, RBL1, RBL2, RBM47, RBM5, RBP1, RCC1L, REXO2, REXO4, RFC5, RFX1, RHBDL1, RHOA, RHOT2, RILPL1, RMDN2, RMND5B, RNF216, RNF4, RNF5, RNFT2, RPA2, RPRD2, RPS6KA4, RPTOR, RRAGB, RSBN1L, RSPO2, RSPRY1, RTF2, RUBCN, RUFY1, RUNX1, S100PBP, SAC3D1, SAFB, SAMD14, SANBR, SARM1, SART1, SCARF2, SCD, SCLY, SDSL, SEC16A, SEC22A, SELENBP1, SELENOO, SEMA4B, SERAC1, SETDB1, SH3GL1, SH3KBP1, SHLD2, SLA2, SLC25A35, SLC25A41, SLC25A43, SLC2A10, SLC35A2, SLC38A10, SLC43A3, SLC45A4, SLC4A3, SLC68A1, SLC7A9, SLC9D1, SMARCAL1, SMARCC2, SMG5, SMG6, SMIM7, SMYD4, SNAPC4, SNRNP70, SNX15, SNX21, SNX29, SNX32, SOCS7, SPATS1, SPATS2, SPMIP3, SSC5D, SSU72, ST3GAL4, ST3GAL5, ST6GAL1, STAT6, STK11IP, STX12, STX5, SUGP1, SUZ12, SYNRG, TADA2A, TAF12, TANGO6, TAOK1, TAPBP, TBC1D13, TBC1D14, TBC1D16, TBC1D9B, TBCD, TBP, TCP11L1, TCTN1, TECPR1, TES, TFCP2, TGFB1, THRAP3, TIPIN, TJAP1, TK1, TMA16, TMCO2, TMED8, TMEM116, TMEM143, TMEM14C, TMEM161A, TMEM17, TMEM245, TMX2, TNFRSF10B, TNFRSF11A, TNPO2, TOP3A, TP53, TRANK1, TRAT1, TRIM14, TRIM27, TRIM37, TRIM4, TRIM8, TRIP4, TRMO, TRMT44, TRMT61B, TRNAU1AP, TSEN54, TSLIG3B, TSNARE1, TSPAN33, TTC9C, TTPA, TUBGCP5, TYSND1, UBE2D2, UBE2G1, UBE2L3, UBE2Q2, UBE2R2, UBE3B, UBE4A, UBN1, UBXN7, UFD1, UNC45A, UNK, URB1, USHBP1, USP10, USP37, USP4, UTP18, VIPAS39, VPS51, VPS53, WARS1, WDFY1, WDFY4, WDR48, WDR49, WDTC1, WNK4, XPNPEP1, XPNPEP3, XPO7, XRCC1, XYLB, YBX1, YJU2B, ZBTB35, ZBTB46, ZBTB48, ZC3H7B, ZCCHC14, ZCCHC8, ZDHHC18, ZFP30, ZFP82, ZFYVE1, ZGPAT, ZKSCAN5, ZNF14, ZNF143, ZNF157, ZNF160, ZNF185, ZNF226, ZNF268, ZNF282, ZNF283, ZNF287, ZNF331, ZNF354B, ZNF354C, ZNF382, ZNF384, ZNF394, ZNF397, ZNF398, ZNF426, ZNF496, ZNF500, ZNF543, ZNF570, ZNF577, ZNF592, ZNF618, ZNF692, ZNF710, ZNF74, ZNF75A, ZNF76, ZNF766, ZNF805, ZNF853, ZSCAN18, ZSCAN25, ZSWIM8, ZYG11B

Column: 41467_2022_33140_MOESM5_ESM.xlsx-322320_3_data_set_6842449_rh6lh-AST_Knn_m5
Caption: segregation, we identified pathways that are differentially weighted in each microglia subtype using gene module**2**  Supplementary Data 2
Genes (721): AASS, ABCA1, ABCA8, ABCC4, ABHD17C, ABL2, ABTB2, ACAA2, ACACB, ACAP1, ACBD5, ACBD7, ACO2, ACOT11, ACSBG1, ACSF2, ACSL6, ACTN4, ADCY5, ADCYAP1R1, ADD1, ADGB, ADK, ADPGK, AFAP1, AGAP1, AGBL2, AGFG2, AGO2, AKAP1, AKAP10, AKAP8L, AKT1, ALDH2, ALDH4A1, ALDH6A1, ALMS1, ALPL, AMN1, AMOTL1, ANKFN1, ANKRD11, ANKRD12, ANKRD33B, ANKRD40, ANKRD44, ANKRD6, ANKS6, ANXA6, ARAP2, ARHGAP1, ARHGAP23, ARHGAP35, ARHGEF10L, ARHGEF11, ARHGEF5, ARID1A, ARL8A, ARMC12, ARMC9, ARNT2, ARRB1, ARSG, ARSL, ASCC1, ATP1B2, ATP6V0A1, ATPAF1, ATXN2, ATXN7L1, AVL9, B3GAT1, B3GAT2, B4GALT5, BAZ1B, BCAR3, BCAT2, BCR, BICD1, BMPR1A, BPHL, BSG, BTN2A2, C10orf88, C12orf42, C19orf12, C4orf50, CA12, CABIN1, CAMSAP1, CASKIN1, CASKIN2, CASP10, CASP3, CASTOR2, CAT, CATSPER2, CATSPER3, CBFA2T2, CBL, CC2D2A, CCDC102B, CCDC158, CCDC175, CCDC88C, CCN2, CCNG2, CCT6B, CD226, CD47, CD83, CDC14A, CDS2, CELF2, CEP295, CEP43, CEP89, CERS4, CFAP61, CFAP70, CKAP2L, CLEC17A, CLEC2L, CLIP1, CLIP2, CLOCK, CLTB, CNBD2, CNOT12, CNTFR, CNTRL, COA8, COLQ, COPG2, COPS7B, COQ4, CORO2B, COTL1, COXFA4, CRTC3, CRY2, CS, CSDC2, CSRP1, CSTPP1, CTBP1, CTBP2, CTDSP2, CTIF, CTPS2, CTSO, CYP46A1, CYP4F2, DAPK1, DAW1, DAZAP1, DBT, DCP1A, DCP1B, DDB2, DDR1, DENND2A, DENND5B, DGLUCY, DHRSX, DHTKD1, DHX30, DHX35, DIP2B, DISC1, DLG5, DMPK, DNAH6, DNAJB12, DNAJC27, DNMT3A, DOCK7, DOT1L, DSTYK, DTNA, DTX1, DYNLT2, ECE1, ECHDC2, ECHDC3, EEF2K, EEIG2, EEPD1, EFCAB14, EFCAB6, EFHD1, EFS, EHMT1, EIF5, EML6, EMP2, ENDOD1, ENDOV, ENGASE, ENKUR, ENOSF1, ENOX1, ENTREP1, EPHB4, EPS15L1, ETFDH, ETNPPL, ETV6, EVC2, FADS1, FAM117A, FAM13A, FAM168A, FAM171A1, FAM53A, FAM81A, FANCC, FARP1, FAXDC2, FBLIM1, FBXL14, FBXO30, FBXO36, FBXW4, FBXW8, FEZF2, FGF2, FKBP5, FOXG1, FOXJ3, FOXK1, FREM2, FRRS1, FZD6, GALNT1, GALNT16, GAN, GAREM1, GAREM2, GASK1A, GCFC2, GDPD1, GGT5, GLG1, GMNN, GNA12, GNL3L, GOLGB1, GOT2, GPATCH2L, GPC6, GPKOW, GPNMB, GPR143, GPSM1, GPT2, GRAMD2B, GREB1, GRID1, GRID2IP, GSR, GTF2IRD1, HEATR5A, HEG1, HEY1, HEYL, HIBCH, HIF3A, HIP1, HOGA1, HSD17B14, ICA1L, IFIT3, IFT54, IFT56, IFT57, IGDCC3, IGDCC4, IGF1R, IGFBP7, IGSF3, ILK, IMPA2, INO80C, INSR, IQCB1, IQCK, IRF2, ITCH, ITGA7, ITPK1, ITPKB, JDP2, JMJD1C, KANK2, KCTD10, KCTD2, KDM2A, KDM2B, KDM3A, KDM4B, KDM7A, KHNYN, KIAA0319L, KIAA1671, KIF19, KIF1B, KLF13, KLF7, KLHL18, KREMEN1, KSR1, LAMA1, LAMA3, LARP1, LASP1, LDHC, LDLRAD3, LDLRAD4, LEF1, LETM2, LETMD1, LHPP, LIPA, LIPG, LIX1, LMOD1, LMTK1, LNPEP, LONRF3, LOXL3, LPIN1, LRP4, LRP8, LRRC4B, LRRC8D, LRRIQ3, LSM12, LTBP3, LURAP1, MACROD1, MAD1L1, MAMLD1, MAMSTR, MAN1A1, MAOA, MAPK9, MAPT, MARK2, MARK4, MATN2, MCM6, MDFIC, MDGA1, METTL24, MFHAS1, MICAL2, MICAL3, MID2, MIGA2, MKNK1, MMD2, MOK, MORC3, MPP2, MPP3, MRAP, MRC2, MRO, MRPS23, MRPS6, MSH3, MSH4, MSI1, MSRA, MTA1, MUC13, MVB12B, MXI1, MYO18A, MYO1C, MYOM2, NALCN, NAV1, NAV2, NBL1, NCAM1, NCOA2, NDP, NDST1, NEK6, NELFB, NFAT5, NFATC1, NFATC2, NFIC, NFIX, NIM1K, NIN, NIPA2, NME5, NMRK1, NOCT, NOTCH1, NOTCH3, NPC1, NPL, NPR2, NR1H3, NR4A1, NRG2, NSUN3, NSUN7, NTSR2, NUP210, NUP93, NXN, OAZ2, ODF2L, OFD1, OPTN, OSBPL5, OTUD7B, P2RX7, P4HA2, PACC1, PADI2, PALM, PALS1, PBXIP1, PCDHGA4, PCGF5, PCTP, PDE1B, PDE4DIP, PDK4, PDLIM3, PDPK1, PDPN, PECR, PEDS1, PEPD, PER2, PFKFB3, PGBD5, PHF2, PHF20, PHF21B, PHLDB1, PI4K2A, PI4KB, PIK3CB, PITPNA, PITRM1, PKD1, PLA2G4F, PLAAT1, PLAAT3, PLBD2, PLD2, PLEC, PLEKHA2, PLEKHA7, PLEKHG1, PLEKHG3, PLEKHM2, PLIN3, POLH, POU6F2, PPARA, PPFIA1, PPFIBP2, PPP1R13L, PPP2R1B, PPP2R2C, PPP6R2, PRCP, PRDM16, PRELID3A, PRIMA1, PRIMPOL, PRKCA, PRR14L, PRRX1, PRTFDC1, PRTG, PRUNE1, PRX, PSME4, PTPRF, PTPRS, PYGL, PYROXD2, RAB23, RAB3D, RAB40B, RABGAP1, RAD21L1, RAMP1, RAP1A, RASEF, RASGEF1B, RASSF2, RASSF4, RBKS, RBMS2, REEP3, RERG, RFLNB, RFX2, RFX4, RGL1, RGMA, RGS12, RHBDD1, RHCG, RHEB, RIMKLB, RIPOR3, RNF141, RNF40, RPA1, RPH3AL, RSU1, RTKN2, RUFY3, RUSC2, RUVBL2, RXRA, SAMD4B, SAP130, SBF1, SCGN, SCRN3, SDC4, SDCCAG8, SDS, SERP2, SF3A1, SFT2D1, SFXN5, SGMS1, SGTB, SH2B2, SH3BGRL2, SH3BP2, SH3PXD2B, SH3YL1, SHANK2, SHC1, SHFL, SIK3, SIRPA, SIRT2, SIRT5, SKI, SLC15A5, SLC16A6, SLC16A9, SLC20A1, SLC22A15, SLC25A13, SLC25A18, SLC25A20, SLC35F6, SLC38A12, SLC39A11, SLC41A1, SLC43A2, SLC44A2, SLC4A5, SLC5A4, SLC9A8, SMAD3, SMAD6, SMAD9, SMARCA2, SMARCA4, SMARCC1, SMOC1, SMOX, SNAP23, SNTA1, SNTB1, SNX18, SOCS2, SORBS1, SORCS2, SP110, SPACDR, SPATA6, SPEN, SPIRE1, SPOCK2, SPOP, SPSB1, SPTAN1, SPTBN1, SRD5A1, SSH1, ST3GAL1, ST3GAL2, STAT5A, STK11, STK38, STK38L, STK40, STRBP, STYXL1, SUFU, SUPT6H, SWAP70, SYBU, SZRD1, SZT2, TAB2, TACC2, TAFA5, TAS1R2, TBC1D10A, TBC1D22A, TBC1D2B, TCEA3, TCF7L1, TECPR2, TEF, TET1, TET3, TEX2, TFCP2L1, TFDP1, THAP4, TLCD4, TMC2, TMCO4, TMEM106A, TMEM150C, TMEM181, TMEM255A, TMEM38A, TMEM87B, TMEM91, TMEM94, TMOD3, TNPO3, TNRC18, TNRC6C, TNS1, TOM1L2, TOP1, TPD52L2, TPST2, TRAF3, TRAPPC9, TRIM45, TSC22D1, TSC22D2, TSC22D4, TSPAN6, TTC39B, TTC7B, TXNRD1, UACA, UBE2U, UBR4, USH1C, USP35, USP54, VANGL1, VAV2, VPS13D, VPS26C, VPS39, WASF2, WBP1L, WDPCP, WDR20, WDR41, WDR59, WHRN, WIPF1, WIPF2, WWC1, WWC2, WWTR1, XAF1, YEATS2, ZBTB16, ZBTB20, ZC3H4, ZCCHC24, ZCRB1, ZDHHC21, ZEB1, ZER1, ZFP36L2, ZFX, ZHX3, ZIC2, ZIC5, ZMAT5, ZMIZ1, ZNF155, ZNF274, ZNF346, ZNF365, ZNF37A, ZNF395, ZNF41, ZNF423, ZNF438, ZNF516, ZNF564, ZNF625, ZNF704, ZNF791, ZNF827, ZNF862, ZNRF3, ZSWIM3, ZSWIM4

Column: 41467_2022_33140_MOESM5_ESM.xlsx-322320_3_data_set_6842449_rh6lh-AST_Knn_m6
Caption: segregation, we identified pathways that are differentially weighted in each microglia subtype using gene module**2**  Supplementary Data 2
Genes (579): AACS, ABCA2, ABHD3, ACACA, ACAD8, ACAT2, ACHE, ACKR1, ACSL3, ACSS2, ACTR10, ADAM23, ADGRG1, ADIRF, ADISSP, ADM, AGA, AGT, AIFM2, AKAP12, AKR1B10, ALCAM, AMFR, ANAPC11, ANGPTL1, ANKRD9, ANXA2, AP2A1, APC2, APOD, APOE, APOLD1, AQP1, AQP4, ARF5, ARL6IP1, ARPC2, ASAH1, ASB8, ATF4, ATP1A4, ATP5F1B, ATP5F1C, ATP5F1D, ATP5IF1, ATP5MC1, ATP5PB, ATP6AP1, ATP6V1D, ATP6V1F, AURKAIP1, B4GALNT4, BAG1, BCAN, BCAP29, BCL6, BEX3, BEX5, BGN, BHLHE41, BNIP3, BOLA1, BOLA3, BRI3, BTBD17, BTD, C1QTNF5, C1orf198, CA14, CACNG2, CALCA, CALM2, CALR, CALY, CAMP, CAPNS1, CCDC107, CCDC6, CCDC80, CCDC85B, CD46, CD63, CD74, CD9, CDC14B, CDC37L1, CDC50A, CDKN2A, CEBPZOS, CFAP36, CGRRF1, CHADL, CHD1L, CHMP4B, CHPT1, CHRNA2, CIAO2B, CIB2, CIBAR2, CIRBP, CISD1, CKB, CLEC3B, CLNS1A, CLTA, CLU, CNIH1, CNTNAP4, COBL, COL1A2, COL4A6, COMMD3, COX16, COX5B, COX7A1, COX7A2, COX7A2L, COX7B, COX8A, CPLX1, CPNE4, CPNE7, CRABP2, CREBL2, CSAD, CSNK2B, CST3, CTNNB1, CTSH, CTSL, CUEDC2, CUL4B, CXCL14, CXCR4, CXXC5, CYB5D2, CYBA, CYC1, CYP2J2, CYP51A1, CYSTM1, DACT3, DAG1, DDIT4, DDX24, DDX42, DEGS1, DEK, DHCR24, DHCR7, DHX40, DIPK1C, DNAJA2, DNAJC10, DNAJC3, DOCK11, DRAP1, DSTN, DUSP1, EBP, EDNRB, EEF1E1, EEF2, EFHC1, EIF1, EIF1B, EIF3K, ELOA, ELOVL6, EML4, EMP3, ENDOG, ENPP4, ENPP5, EPHX1, ERICH2, ESRRA, ETFB, EVA1A, EXO1, F3, FAAH, FABP5, FADS3, FAF2, FAM20C, FAU, FDFT1, FIS1, FKBP2, FKRP, FNDC5, FREY1, FRG1, FTL, FZD7, GADD45GIP1, GATA3, GBP1, GBP4, GCC2, GET1, GET3, GJB6, GMPPA, GNAS, GPC1, GPR107, GPR180, GPR37L1, GPRC5B, GSG1L, GSTM3, GTF2H5, H2AZ1, HACD3, HBB, HBM, HIPK3, HMGCR, HMGCS1, HOOK3, HPRT1, HRAS, HRH3, HSD17B6, HSDL2, HSP90AA1, HSPA5, HSPB8, HTR1B, HTRA1, ID1, ID2, ID3, ID4, IDH3B, IFI27L2, IFT74, IGFBP2, IGFBP6, INA, INKA1, INPP5F, INSIG1, IQCH, ITGAV, ITGB1, ITGB1BP1, ITM2B, ITM2C, KCNG2, KCNK3, KIF3A, KIF9, KLHL6, KNDC1, KRT17, KRTCAP2, KTN1, LAMP2, LCAT, LCMT1, LDLR, LFNG, LGALS1, LGI2, LMAN2, LPL, LRRC49, LSM5, LSS, LUC7L3, LUZP1, MAP1B, MAP3K20, MAP6, MAP7D1, MAP9, MARCKS, MAST1, MCTS1, MDH2, METAP2, MGST3, MLC1, MMP16, MRI1, MRPL40, MRPL42, MRPL51, MRPL58, MRPS21, MSMO1, MT3, MTA3, MTRF1L, MVD, MVK, MYL12B, MYO1B, MZT1, NAPG, NARF, NDUFA12, NDUFA13, NDUFA3, NDUFA8, NDUFB11, NDUFB2, NDUFB5, NDUFB7, NDUFB9, NDUFS3, NDUFS5, NDUFS6, NDUFS8, NDUFV3, NECTIN1, NEFH, NEFL, NEFM, NEXN, NGRN, NICOL1, NLGN3, NME1-NME2, NMT2, NOP56, NPC2, NRDE2, NRN1, NUDC, NUDT16, ODC1, OTOS, P4HTM, PARD6A, PATJ, PCDH8, PCP4, PCSK1N, PDIA6, PFDN2, PGBDF, PGM1, PIBF1, PIGP, PIGS, PLAGL1, PLXNB1, PLXNB3, POLE4, PON2, PPA1, PPP1R10, PPP2R1A, PRDX1, PRDX2, PRDX6, PSAP, PSMA1, PSMA4, PSMA6, PSMA7, PSMB1, PSMB5, PSMB6, PSMD14, PSMD4, PSMD7, PSMD8, PTGIR, PTP4A3, PTPN3, PURA, PVALB, PXDNL, PYGM, PYURF, RAB2A, RAB5IF, RABAC1, RABEP1, RAC3, RAD21, RAMP2, RANBP17, RANBP2, RARRES2, RASL11A, RCC2, RCN2, RDH5, REX1BD, RGCC, RGN, RGS3, RGS5, RGS8, RIMKLA, RIMOC1, RNF34, RNF44, ROMO1, RPL10A, RPL11, RPL18A, RPL23, RPL27, RPL28, RPL31, RPL35, RPL35A, RPL36AL, RPL38, RPL8, RPL9, RPLP0, RPLP1, RPLP2, RPN2, RPS11, RPS13, RPS15, RPS16, RPS18, RPS23, RPS25, RPS28, RPS3, RPS5, RRBP1, RSPH1, RTN4, RTRAF, RWDD1, S100A1, S100A10, S100A12, S100A13, S100A16, S100A6, S100A8, S100A9, SALL1, SAT2, SCAND1, SCG3, SCG5, SDC3, SDHA, SEC11C, SEC61G, SEC62, SEC63, SELENOS, SERF2, SERPINB1, SERPINE2, SETD6, SF3B2, SGPP2, SHD, SHISA4, SHOX2, SIPA1L2, SLC12A4, SLC16A1, SLC17A6, SLC1A4, SLC25A4, SLC2A1, SLC30A6, SLC38A3, SLC6A1, SLCO3A1, SMU1, SNCG, SNRPD1, SOD1, SON, SOX2, SOX9, SP9, SPARC, SPARCL1, SPP1, SPTLC1, SQLE, SREBF2, SRI, SRP14, SRRM2, SSPN, SSR1, STK17B, STMN2, STOM, STRAP, SUGP2, SV2C, SYF2, SYNGR1, SYNM, SYPL1, TACC3, TAF6, TAGLN3, TALDO1, TBC1D22B, TBXAS1, TCEAL2, TCF25, TECR, THOC3, TIMP1, TKT, TLCD1, TLE4, TMED10, TMEM132A, TMEM147, TMEM160, TMEM229A, TMEM258, TMEM47, TMEM61, TMEM70, TMEM89, TMIE, TOMM20, TPM3, TRAM1, TRAPPC3, TREM2, TRIR, TSPO, TSPYL4, TST, TTLL4, TTYH1, TUBA8, TUBB2A, TUBB2B, TUBB4B, TVP23C, TXN, U2SURP, UAP1, UBB, UBXN4, UQCRB, UQCRC1, UQCRQ, URM1, USP5, VAMP1, VDAC3, VWA1, WDHD1, WIPI2, WLS, XPO6, XXYLT1, YWHAQ, YY1, ZC2HC1A, ZC3H14, ZC3H15, ZFAT, ZFP36L1, ZIC1, ZNF32, ZNF408, ZNF503, ZNF571, ZNHIT6, ZUP1

Column: 41467_2022_33140_MOESM5_ESM.xlsx-322320_3_data_set_6842449_rh6lh-AST_Knn_m7
Caption: segregation, we identified pathways that are differentially weighted in each microglia subtype using gene module**2**  Supplementary Data 2
Genes (557): AAR2, ABCB7, ABHD10, ABLIM2, ACADS, ACOT9, ACSL5, ACSM5, ACTL6A, ACTR5, ADAM17, ADAMTS12, ADGRA2, AHSG, ALDH1L2, ALDH5A1, ALG14, AMT, ANAPC16, ANKRD16, ANKS3, ANP32A, ANXA5, AP1AR, APAF1, APOB, APTX, ARL5A, ARL6IP6, ARMC10, AS3MT, ASB2, ATAD5, ATG13, ATP6V1E1, B3GALNT2, B9D2, BACE1, BAIAP2L2, BBOF1, BCAR1, BCDIN3D, BCL7A, BDH1, BDH2, BFAR, BORCS5, BRD8, C15orf40, C1orf174, C1orf50, C5orf22, C9orf72, CACNA1G, CAPZA1, CARD19, CBX5, CCDC62, CCNG1, CCPG1, CD2BP2, CDK5RAP1, CENPE, CENPI, CENPU, CEP152, CFAP119, CFAP68, CFAP96, CIAO3, CLCN6, CLK3, CLPX, CNEP1R1, CNTNAP1, CNTNAP5, COL24A1, COPB2, COPZ2, CPD, CREBZF, CTPS1, CYFIP1, CYP1B1, CYP20A1, DAP3, DCAF7, DDX50, DEAF1, DEFB110, DHX33, DIS3L, DNAJC17, DNAJC25, DNAL1, DNMBP, DPH1, DPP3, DPPA4, DPY19L4, DRC3, DSCC1, DUS2, DUS4L, DUSP12, EED, EFTUD2, EIF3J, ELOF1, ELP6, EMC3, EML5, EP400, EPHX2, ERGIC3, ERI3, ESF1, EVC, EXD3, EYS, F12, F2R, FASTKD1, FBXO22, FHIP2A, FHIP2B, FRMD8, FSAF1, FSD1, FSHR, FSIP1, FUZ, GADD45A, GALT, GANAB, GATAD2B, GEMIN5, GFRA3, GLB1L, GNB5, GNGT1, GON4L, GPATCH4, GPR135, GPR155, GPR176, GPRC5D, GRXCR2, GZMB, HADH, HAUS5, HCLS1, HDHD5, HEATR3, HELQ, HEMK2, HMGB2, HMGN1, HOXC4, HSDL1, HSF2BP, IFIT1, IFT122, IFT140, IFT80, IGSF22, IKBKG, IL10RA, ILF3, ILKAP, INO80D, INPP4B, INTS14, IRX2, ITFG2, ITM2A, IWS1, IZUMO4, JKAMP, JMY, JPH4, JUP, KATNA1, KCMF1, KCNAB1, KCNH8, KIF1C, KIF20B, KIN, KIT, KLHDC2, KPNA6, KRCC1, KRT23, KRT39, LANCL2, LDLRAP1, LEO1, LEPROT, LIAS, LINS1, LIPF, LIX1L, LMOD3, LONP2, LPCAT3, LRP2BP, LRRC34, LRSAM1, LSG1, LSM2, LVRN, LYRM2, MAP3K2, MBTPS2, MDC1, ME3, MED11, MED20, METTL16, METTL26, METTL5, METTL8, MGST1, MIB2, MILR1, MIS18BP1, MKS1, MLEC, MON1A, MORF4L1, MPHOSPH10, MPHOSPH8, MPST, MRNIP, MRPL39, MRPS18C, MRPS31, MTCH2, MTDH, MTHFD2L, MTHFR, MTMR12, MTMR7, MVB12A, MYBL1, MYCBPAP, MYH11, NAA10, NAA30, NAA35, NAE1, NASP, NAT14, NAT9, NCBP2, NDUFAF6, NECTIN2, NEK4, NEMF, NEMP1, NFATC2IP, NFATC4, NFU1, NHLRC2, NKAPD1, NKAPL, NLRP11, NLRX1, NOL4L, NOL7, NOM1, NPAT, NPLOC4, NR2C2, NT5C1A, NTAN1, NUDCD3, NUP37, NUP43, ODAD2, ODAD3, ODR4, OSCP1, OSMR, OSTM1, OTP, OXSR1, PABPC1L, PAFAH1B1, PAFAH1B3, PAFAH2, PAICS, PARP4, PARP6, PAXBP1, PBLD, PDIA4, PDRG1, PDXDC1, PDZD8, PEMT, PEX14, PEX6, PGAP2, PGBD1, PGK1, PGM5, PHKA2, PHKG2, PHYKPL, PIGK, PITPNM2, PITPNM3, PKD2L2, PLCG1, PLPP7, PMFBP1, PMM2, PNISR, PNLDC1, PNN, POLDIP2, POLG2, POLR3A, POLR3D, POLR3E, POLR3F, POLRMT, POMT1, POU3F2, PPARGC1B, PPIL2, PPIL4, PPM1J, PPP1R18, PPP1R3E, PPP2R3C, PPP6C, PQBP1, PRMT9, PRP4K, PRR3, PSTPIP2, PTGS1, PTH2R, PTPN18, PTPN23, PTPRH, PTS, QRICH1, RAD17, RAD18, RAF1, RANBP10, RASL11B, RBIS, RBM23, RBM34, RCAN3, RECK, REDIC1, REEP1, RELL1, RENBP, REPS2, RFC1, RFESD, RHBDD3, RHEBL1, RHPN1, RMND1, RNASEH1, RNFT1, RPAP3, RPRD1B, RPS21, RRP36, RSAD1, RSPO4, RUSF1, RWDD2B, RWDD4, SAP30, SAR1B, SART3, SCNM1, SCNN1B, SCTR, SEC61A2, SEL1L, SEMA4C, SENP5, SERHL2, SERPINA6, SFXN4, SHISA2, SHISA3, SHISA6, SHPRH, SIRT3, SLC11A2, SLC2A8, SLC35B2, SLC35E2B, SLC38A11, SLC7A6, SLC8A3, SLC9A1, SMC3, SMYD5, SNAPC1, SNAPC3, SNX1, SOX12, SPAST, SPDL1, SPNS2, SPOUT1, SPPL2A, SQSTM1, SRD5A2, SRP54, SRSF10, SRSF12, SRSF5, SRSF7, STAP2, STARD3, STC2, STK10, STK35, SYMPK, SYTL3, TAF4B, TAF6L, TAFA4, TBC1D15, TBC1D2, TBC1D30, TCHP, TCTA, TDP1, TDRD7, TEFM, TFB2M, TGS1, THBS3, THEM4, THSD7B, THUMPD2, TIE1, TIMELESS, TIMM22, TK2, TLDC2, TLE2, TLN1, TM9SF3, TMED2, TMEM123, TMEM141, TMEM213, TMEM220, TMEM223, TMEM242, TMEM39A, TMPRSS9, TOP3B, TOX4, TRAF5, TRHDE, TRIM40, TRIM55, TRIM62, TRIM67, TRIM68, TRUB2, TSC1, TSPEAR, TSR1, TTN, TXLNA, TXLNG, TXNDC12, TXNRD2, TYK2, TYW5, UBA2, UBA3, UBAP1, UBE2B, UBE2E1, UBE2V2, UBE3D, UBTD1, UBXN8, UPF3A, UPF3B, UQCC5, URB2, URGCP, USP40, USP45, UTP25, UTP6, VAPB, VARS1, VAV1, VEGFD, VEZF1, VEZT, VGLL4, VMAC, VRK3, VSIG10, WAPL, WBP4, WDR31, WDR5, WDR54, WDR73, WDR76, WFDC3, WHAMM, WTIP, XKR4, XRRA1, YME1L1, ZC3H13, ZC3HAV1L, ZCCHC17, ZDHHC9, ZFYVE26, ZFYVE27, ZMAT3, ZNF101, ZNF133, ZNF181, ZNF221, ZNF25, ZNF251, ZNF256, ZNF335, ZNF410, ZNF416, ZNF43, ZNF445, ZNF460, ZNF461, ZNF529, ZNF615, ZNF703, ZNF823, ZRANB2, ZSCAN26, ZSWIM5

Column: 41467_2022_33140_MOESM5_ESM.xlsx-322320_3_data_set_6842449_rh6lh-AST_Knn_m8
Caption: segregation, we identified pathways that are differentially weighted in each microglia subtype using gene module**2**  Supplementary Data 2
Genes (550): ABCB4, ABCC8, ABCC9, ACAP2, ACTN1, ADAMTS9, ADAMTSL1, ADAP1, ADCY3, ADGRB2, ADGRG2, ADRA1D, AHNAK, AIG1, AJAP1, AK7, AK8, AKIRIN2, ALK, ALPK1, ANGPT2, ANGPTL2, ANKH, ANKRD42, ANO10, ANO3, AOPEP, APCDD1, ARHGAP20, ARHGAP6, ARHGEF17, ARHGEF3, ARMC2, ARMC3, ARPP21, ARRDC4, ARSB, ASAP3, ASXL3, ATF7IP2, ATP10B, ATP2B4, ATP6V1C1, AZIN1, B3GLCT, BACE2, BCLAF3, BMP2K, BMPER, BNC2, BSND, BTC, C12orf75, C1QL1, C1orf141, C1orf54, C1orf87, C2, C2CD2, C2CD3, C6orf58, C8orf34, C9orf50, CABCOCO1, CACNA2D3, CADPS, CAMK4, CAPN2, CAPRIN2, CARNS1, CARTPT, CASP8AP2, CASQ2, CATIP, CAV1, CBLB, CCDC146, CCDC148, CCDC170, CCDC30, CCDC40, CCDC9B, CCNB2, CD109, CD180, CD300C, CD38, CD44, CDC45, CDCA7L, CDH13, CDK5RAP2, CELF1, CEP112, CEP126, CEP44, CEP57L1, CERS6, CFAP221, CFAP251, CFAP299, CFAP52, CFAP54, CFAP69, CHAD, CHGB, CHRNB3, CIT, CKMT2, CLIC5, CLSTN2, CLVS2, CMIP, CMTM4, CMYA5, CNMD, CNTN3, COCH, COL25A1, COL4A1, COL4A2, COL4A5, COL5A1, CP, CPAMD8, CPEB2, CRACD, CRB1, CRB2, CRISPLD1, CROCC, CRYBG1, CSGALNACT2, CSMD3, CSPP1, CTDSPL, DAAM2, DACH2, DCBLD1, DCDC1, DCLK2, DDX60, DGKK, DGKZ, DHODH, DHX57, DLX6, DMTN, DNAAF4, DNAH7, DNAH9, DNAI4, DNAI7, DNALI1, DPY19L3, DSCAM, DTHD1, DYNC1I1, DYNC2H1, DYRK3, DYSF, DZIP1L, ECT2L, EFHB, EFHC2, EGF, EIF2AK2, EIF4EBP1, ENO4, EPCIP, EPOR, ERMP1, EYA1, EYA4, FAM114A1, FAM169A, FAM221A, FAM227A, FAT1, FAT4, FBLN1, FBN1, FBXO2, FBXO32, FBXO41, FEZ1, FGF13, FGF7, FHAD1, FHL1, FLNA, FLNC, FRMD3, FRMD5, FRMPD2, FRMPD3, FRMPD4, FYB2, GAB2, GABRA4, GALNT15, GALNT18, GATM, GDF7, GFAP, GFPT2, GFRA2, GK5, GKN2, GLIPR2, GLIS1, GNA13, GNB3, GNPTAB, GOLM1, GOLPH3L, GORAB, GPRC5C, GRAMD2A, GRIA3, GRIK2, GRIK3, GRIN3A, GRK5, GRPR, GTSE1, GULP1, HAPLN1, HECTD2, HNF4G, HRH2, HS3ST3A1, HS6ST3, HSD17B2, HTATIP2, HTR2C, HYDIN, ICAM5, IDNK, IFFO2, IFT81, IGF2R, IGFBP5, IGSF1, IL21R, IL2RA, IL6ST, IQGAP1, IRAK1BP1, IRAK4, IRS2, ITGA2, ITGA6, ITGA8, ITGB4, ITIH5, JAZF1, KBTBD8, KCNB1, KCNN3, KCNQ4, KIAA0930, KIAA2012, KIF27, KIRREL1, LAMB3, LATS2, LCA5, LIG1, LLGL1, LMBRD2, LONRF2, LPAR3, LPCAT1, LRCH2, LRGUK, LRIT3, LRMDA, LRP2, LRRC1, LRRC8A, LRRIQ1, LRRTM4, LSMEM2, LTBP4, LYPLA2, LYRM1, MAMDC2, MAN1C1, MAP3K14, MAP3K8, MASP1, MATN4, MBOAT1, MCF2L2, MCPH1, MCU, MEIS3, MFAP5, MICU1, MINDY4, MLF1, MLPH, MLXIP, MMRN1, MOB3B, MOSPD1, MX1, MYO1E, MYO3A, MYOC, NCAN, NDRG4, NEK10, NEK11, NELL1, NEURL1B, NINL, NKX6-1, NLK, NLN, NMNAT2, NMNAT3, NMT1, NOX4, NPR3, NPY, NR2F2, NR4A3, NREP, NRGN, NRXN3, NTF3, NUP188, NWD2, OAS3, OCLN, ODAD4, OSBPL1A, OSBPL3, OSGIN2, PALLD, PALMD, PARP12, PARP14, PAX2, PBX3, PCNX4, PDCD11, PDE10A, PDE3A, PENK, PHACTR1, PHTF1, PI15, PI16, PIK3C2G, PIR, PIWIL1, PKP2, PKP4, PLA2R1, PLAAT5, PLCD3, PLEKHG4B, PLPP4, PLXNC1, PMCH, PMEPA1, PNPLA1, POLR3G, PON3, POU3F1, PPFIA4, PPFIBP1, PPIL6, PPM1H, PPP1R1B, PPP1R3A, PRKAG2, PRR5L, PRRX2, PRUNE2, PTPN13, PTPN5, PXN, RAB27A, RAB4A, RAB7B, RALGAPB, RAPGEF2, RARB, RARS1, RASGEF1A, RASL12, RBPJL, RCAN2, RELN, RETREG1, RGS14, RGS22, RGS9, RIIAD1, RIPK2, RIPK3, RNF180, RNF19A, RNF24, RPGR, RPGRIP1L, RPS6KA6, RPS6KL1, RRAGD, RSPO1, RXFP2, RYR3, SAMD11, SAMD13, SAXO2, SAXO6, SCUBE2, SDK1, SEC24A, SEC24D, SEMA3A, SEMA3B, SEMA5A, SEMA5B, SERPINB9, SGCA, SGMS2, SHISA9, SHTN1, SIAH3, SIPA1L1, SLC16A2, SLC16A5, SLC22A4, SLC22A5, SLC30A10, SLC35F2, SLC35F4, SLC35G1, SLC39A14, SLC47A2, SLC6A15, SLC7A14, SLC7A2, SLC9A9, SMOC2, SNED1, SPAG1, SPATA32, SPEF2, SRPX, SSBP4, ST6GAL2, STAC2, STAM, STAT1, STAT3, STIM1, STK33, STK39, STK4, STOX1, STRA8, STRIP2, STXBP5, SUCO, SUSD4, SVEP1, SYNDIG1, SYNE2, SYNPO2, SYNPR, SYT9, SYTL4, TAFA1, TANGO2, TBC1D9, TEAD2, TEKT1, TEX9, TFAP2C, TFPI, TLR4, TMC6, TMEM132E, TMEM14A, TMEM178A, TMEM232, TMEM63C, TMEM65, TMPRSS5, TNC, TNS2, TOM1L1, TOMM70, TOX2, TPM1, TPST1, TRABD2B, TROAP, TRPC7, TSNAXIP1, TSPAN11, TSPAN8, TSPAN9, TSPYL2, TTC12, TTC29, TTC7A, TTC8, TTLL9, TVP23A, TXNIP, UBE2QL1, UBTD2, UGGT2, UNC13C, USP6NL, UTRN, VAX1, VCAN, VCL, VEPH1, VSTM4, VWA3A, WARS2, WDR19, WDR35, WDR91, WDR93, WFS1, WIPI1, WNK2, XKR5, ZBTB41, ZDHHC2, ZDHHC3, ZHX2, ZNF202, ZNF214, ZNF217, ZNF385B, ZNF436, ZNF609, ZNF804A, ZPBP2

Column: 41467_2022_33140_MOESM5_ESM.xlsx-322320_3_data_set_6842449_rh6lh-AST_Knn_m9
Caption: segregation, we identified pathways that are differentially weighted in each microglia subtype using gene module**2**  Supplementary Data 2
Genes (535): AARS1, ABHD8, ABRACL, ABTB1, ACADM, ACSL4, ACTR2, ADGRL2, ADRA1B, AFTPH, AGAP2, AGAP3, AGL, AKAP11, ALOX15, AMPH, ANKRD29, ANKRD46, ANTKMT, AP1S2, AP2B1, AP3B2, AP3M2, APBB1, APLP2, APP, APPL1, AQP3, ARHGDIA, ARHGEF9, ARID4A, ARL6IP5, ARL8B, ARPC3, ARPP19, ATG101, ATL1, ATP1A1, ATP1B1, ATP2A2, ATP2B1, ATP2B3, ATP6AP2, ATP6V1A, ATP6V1B2, B4GALT6, BACH1, BAG5, BAIAP2, BASP1, BCL11A, BHLHE40, BLOC1S6, BOD1L1, BSCL2, BTBD3, BTBD8, BZW1, BZW2, C1QL3, C2CD2L, C2orf80, C5orf24, C8orf88, CA11, CAB39L, CABP1, CACNB3, CACNG6, CADPS2, CAMK1, CAMK2A, CAMK2B, CAMK2D, CAMK2N1, CAMKK1, CAP2, CAVIN3, CBLN4, CBX6, CCDC82, CCDC9, CCKBR, CCSAP, CDC42EP5, CDK16, CDK5, CDKL5, CDKN1B, CDKN2D, CDO1, CDS1, CELF3, CELF4, CELSR2, CEMIP2, CEP15, CHAC1, CHD3, CHMP1A, CHN1, CHPF, CKAP4, CLIP3, CLSTN1, CLSTN3, CLTC, CNNM1, CNRIP1, CORO1A, CORT, CPLX2, CPNE5, CREBRF, CREG2, CRMP1, CRYM, CSDE1, CTNNAL1, CTSB, CXADR, CXXC4, CYB561, DAAM1, DCK, DDX3X, DGCR2, DIRAS2, DKK1, DKK3, DLG3, DLX1, DMXL2, DNAJB6, DNAJC16, DNAL4, DNM1, DPF1, DPYSL2, DPYSL4, DUSP5, DUSP8, DYNC1H1, EEF1A2, EFHD2, EFR3A, EGR1, EGR2, EGR3, EGR4, EIF3A, ELOVL4, EML2, EMX1, ENC1, ENO2, ENSA, ENTPD4, EPB41L4B, EPHB6, EPHX4, ERRFI1, ETS2, EXOC3, EXTL2, FABP3, FAIM2, FAM131A, FAM3C, FBXL15, FBXO34, FBXW5, FBXW7, FEM1B, FMR1, FOS, FOSB, FSCN1, GABRA1, GABRD, GABRG2, GAD1, GAP43, GASK1B, GDAP1, GDI1, GGNBP2, GLRB, GNAZ, GNB1, GOT1, GPBP1, GPD1L, GPR22, GPR83, GPRASP1, GPRASP3, GPRIN1, GRIA2, GRINA, GRK2, GUCY1B1, GUK1, HACD1, HAPLN4, HAPSTR1, HDAC9, HDGFL3, HECA, HIPK1, HIVEP2, HLF, HPGD, HSPA12A, HSPH1, HTATSF1, HTR2A, IGFBP4, IGSF8, IPO5, IPO7, IQSEC1, IQSEC3, IRGQ, JADE2, KAT14, KCNA2, KCNC1, KCNC2, KCNC3, KCNC4, KCNK12, KHSRP, KIAA0408, KIF21A, KIF5C, KIFAP3, KLC1, KLF10, KLF9, KLHL2, KLHL23, KLHL8, L1CAM, LAMP5, LANCL1, LGI3, LHX6, LIN7C, LINGO1, LMO1, LMO4, LMTK2, LNPK, LONP1, LONRF1, LRFN5, LRRC8B, LURAP1L, LYSMD2, LYSMD4, LZTS1, LZTS3, MAF, MAGED1, MAL2, MANEA, MAOB, MAP1A, MAP2, MAP2K1, MAP2K4, MAP7D2, MAST3, MATK, MBNL2, MED27, MEF2C, MET, METTL9, MEX3B, MFN2, MKRN1, MMD, MOAP1, MTCH1, MTMR6, MTPN, MXD1, MYCBP2, MYO5A, MYT1L, NAA38, NAP1L3, NAP1L4, NAPA, NCALD, NCDN, NDFIP2, NECAB3, NEK2, NELL2, NEUROD6, NEXMIF, NGEF, NGF, NPEPPS, NPTX1, NPTXR, NR1D2, NR2F1, NR4A2, NRIP1, NRIP3, NSF, NSG2, NT5M, NTN4, NUAK1, NUCKS1, NUCLEOLIN, NUDT14, NXPH3, OAT, OCIAD1, OCIAD2, OLFM1, OPN3, OPRL1, OSTN, OTUB1, PACSIN1, PAFAH1B2, PAK1, PANX2, PCLO, PCSK1, PDLIM7, PDP1, PDYN, PEG3, PER1, PHF23, PHF24, PHLDB2, PHLPP2, PHYHIP, PIANP, PIK3R1, PIP4K2B, PJA2, PKIG, PLCD4, PLEKHJ1, PLK2, PLPPR4, PLPPR5, PNKD, POPDC3, PPP1R9B, PPP2R2A, PPP2R5D, PPP3CB, PPT1, PPTC7, PRDM2, PRDM8, PRICKLE1, PRKACB, PRKAR1A, PRKAR2B, PRKCB, PRKCG, PRKCZ, PRPF19, PRRT2, PSMB2, PSMD3, PSTPIP1, PTK2B, PTP4A1, PTP4A2, PTPRN, PUM1, PURG, RAB10, RAB12, RAB14, RAB15, RAB6A, RALBP1, RAPGEFL1, RASGRF1, RBBP7, RBFOX3, REEP2, RETREG2, RGMB, RGS4, RND1, RNF11, RNF145, RNF6, RNMT, RPH3A, RTN2, RTN4R, RTN4RL2, RUNDC3A, SACS, SATB1, SATB2, SBK1, SCAMP5, SCG2, SCN1A, SCN2A, SCN2B, SCRT1, SEC23A, SEMA6B, SEMA7A, SERINC1, SF3B4, SFXN3, SH2D5, SLC12A5, SLC22A17, SLC25A22, SLC25A3, SLC25A46, SLC32A1, SLC36A1, SLC39A10, SLC4A10, SLC60A1, SLC6A17, SLC9A6, SLITRK4, SLU7, SMAP2, SMARCA1, SMARCA5, SMIM43, SMYD2, SNAP25, SNAP91, SNX10, SNX27, SRCIN1, SSBP3, SST, SSX2IP, STAMBPL1, STARD10, STAU1, STEAP2, STX3, STXBP1, SUCLA2, SV2A, SYN1, SYNJ1, SYNPO, SYP, SYT1, SYT11, SYT13, SYT4, SYT5, TAF7, TAFA2, TAMALIN, TBR1, TCEAL5, TESPA1, THY1, TIAL1, TIMP2, TIPRL, TMEM130, TMEM151B, TMEM25, TMEM59L, TMIGD2, TP53INP2, TPM4, TSPAN13, TTC3, TTC9B, TUBA4A, TUBB, TUBB4A, TUSC3, TXN2, TYRO3, UBA1, UBALD1, UBE2Q1, UBE2S, UBQLN4, UBTF, USF2, USP11, USP22, USP33, USP7, VAMP4, VAT1L, VIP, VIPR1, VSIG8, VSNL1, VSTM2L, WASF1, WDR1, WDR47, WDR82, WIPF3, WSB2, XK, YJEFN3, YPEL5, YWHAB, YWHAG, YWHAH, ZBTB38, ZFAND5, ZMIZ2, ZMYND11, ZNF248, ZNF358, ZNF385A, ZNF483, ZNHIT2
